Paper: PMC5868237
Gene lists read by software from the paper's tables and supplementary files (Rummagene). Names were converted to human gene symbols, whatever the organism studied; row order is not kept.

Column: gutjnl-2016-313334.nxml--Unnamed_0; gutjnl-2016-313334.nxml--Gene
Caption: the protein size into account,34 35 MED12 ranked fourth to APC, KRAS and TP53 (**table 4**)  Ranking of recurrently mutated genes with bases on mutation rateKRASTP53APCMED12RYR1SYNE1
Genes (6): APC, KRAS, MED12, RYR1, SYNE1, TP53
